Source: Rummagene, which extracts columns of genes from supplementary tables. Genes are given as human symbols even where the study used another organism, and not in the table's order.

Genes (5): ATG5, BACE1, MAP1LC3B, MFN2, TFAM
Column: 12035_2025_Article_5451.nxml-Table_1-Gene

Paper: PMC12686047
